Paper: PMC2813300 (part 1 of 2)
Gene lists read by software from the paper's tables and supplementary files (Rummagene). Names were converted to human gene symbols, whatever the organism studied; row order is not kept.

Column: pone.0008960.s007.xls-Feuil1-Gene_Symbol
Caption: several classical squamous markers, such as keratins and p63 (Figure 2 panel C and **Table S1**)  The 50 most over-expressed genes in lung SCC versus normal comparison (dataset 1). Gene Symbol, Gene description, Ratio (log2 value) lung SCC/normal.(0.04 MB XLS)  Click here for additional data file
Genes (46): IGFBP2, COL1A2, DSP, IGF2BP3, KRT5, POSTN, THBS2, RFC4, TFAP2A, KRT6A, TP63, S100A2, ZWINT, CSTA, ALDH3A1, KRT15, KRT16, COL11A1, MMP12, PCNA, GPX2, FSCN1, TRIM29, SFN, SOX2, HMGA1, AKR1B10, GCLC, KRT14, COL3A1, DSG3, KRT13, PAICS, ADH7, KRT17, PFN2, SULF1, NTS, SLC7A5, SPP1, ABCC5, SPRR1B, SERPINB3, MMP9, ACTL6A, SERPINB5

Column: pone.0008960.s010.xls-Feuil1-Gene_Symbol
Caption: the lung SCC signatures. This process resulted in a consolidated list of 142 genes (**Table S4**)  Union of the SOX2-squamous and the lung SCC signatures. Union of the SOX2-squamous and either of the lung SCC signatures (142 genes in total). Expression ratios (log2 values) are indicated.(0.04 MB XLS)  Click here for additional data file
Genes (133): SERPINB5, PLPP3, BST2, WWC1, FGF18, UPK1B, MX1, SERPINA1, ABLIM3, ITGB1, LRRC15, EVI2B, COL1A1, MYO5B, FUCA1, NRG1, CTSS, MAN1A1, ASNS, FBN2, IL1B, GALNT1, MTMR1, ATP11B, RIT1, NR3C2, ENTPD6, IFITM2, HLA-DPA1, TGFBR3, GATA3, RBL1, SLC7A5, HOXB7, CCDC69, PTX3, NCAM1, ISG20, GNA13, BMP5, AKR1C3, VCAN, CAVIN2, F2RL1, TFAP2C, SRGN, SC5D, LAMA3, CFI, GBP2, CXCL3, GSTM4, SMARCD3, RTKN, ZIC2, GCA, PROS1, KHSRP, MYCL, BIRC3, IFIT3, CLU, ICAM1, FGFBP1, FEZ1, CASP1, CXCL5, ICAM5, CLDN1, GAS1, CBX5, CTSO, KRT17, OAS2, HMGCS1, ANPEP, COL6A1, GPD2, COL3A1, NEDD4L, GATA6, AQP1, CD55, SMARCD1, IL15RA, FHL1, MGLL, SLC2A3, TNFSF10, JAG1, ZEB1, PTHLH, HES1, C1S, IL6, MAN1A2, ITGB8, RARA, COL13A1, IGFBP5, ROR1, ENPP2, CXCL2, SQLE, CPE, G0S2, FYN, F3, TNFSF14, PLCL2, CASP4, PLAAT4, SCARF1, HOOK2, NREP, HACD2, ACSL1, ZNF117, TNFAIP3, SULF1, PTGIS, DPP4, PNISR, TXNIP, GSAP, KLF4, DHCR7, CCL5, MITF, AOX1, MRPL30, CEL, LRRFIP1

Column: pone.0008960.s011.xls-SOX2_squamous_signature-Gene_Symbol
Caption: SCC signatures (genes that were differentially expressed in lung SCC vs. normal comparison, see **Genelist S1**)  Supplementary genelists xls file, several sheets.(0.42 MB XLS)  Click here for additional data file
Genes (792): NDUFA2, SERPINB2, ASNS, GLYR1, UBL3, PITHD1, ANTXR2, TGFB1, TENT5A, ERAP2, RIT1, TMCC3, GCNT2, SGCB, TMEM117, GSTM4, NREP, EFNA5, LY96, COG3, MECOM, BDKRB1, MARK3, CRYAB, EWSR1, ZNF529, BDNF, LIPH, CD109, ABCA1, EXOG, ANKRD30B, OAS1, WNT5A, DNAJA4, BMP1, ABLIM3, TGFBR1, RHEBL1, GATB, CXCL1, SPINT2, CBLB, TEX10, MCPH1, SEMA4B, CMBL, HERC5, ZNF777, SBF2, IL1R1, ISG15, DOCK5, CPT1C, GATA3, TEX55, SLX4IP, COL6A3, ADAMTSL3, GREM1, LRRFIP1, TNNC1, NFKBIZ, HLA-DOA, RIPOR2, PPFIBP1, GRAMD1C, SMYD2, SLC9A3, ELAVL2, SHISA2, TBC1D22B, OPN5, FAM13C, SLC25A15, YY2, SCD5, ENTPD2, BCAT1, SPOCK1, TMEFF2, FZD7, L3MBTL1, CTDSPL2, CCDC69, LAMA3, BMP5, CSF2, NMNAT2, ZBTB10, CCNL1, PGM2L1, KCND3, IFIT2, TRMT10A, TSC22D1, EFNB2, CLTB, RDX, C1S, RIGI, MAP3K2, ZFP36L2, KLHL31, SOD2, ATP11B, LYPD1, TNFSF14, PLCL2, AKAP5, NEK3, PMS1, SCN8A, ROR2, GAS1, AQP1, CDO1, PHLDA1, PIGM, C1RL, LRRC15, SULF1, NFYC, CCDC117, CD59, ELOVL7, DNAJB5, KCNQ1, CTSS, COL3A1, GPR68, ZNF311, NHLRC2, GBP1, STAMBPL1, CRYBA4, PDGFA, JAG1, TRIM66, TAF6L, KPTN, TMEM64, AVEN, GSTT1, KMT2A, IFI44L, MET, ZFP82, HOXC9, STARD9, PBRM1, TNFRSF21, AKIRIN2, TRIM6, QPCT, FLRT2, IL15RA, BMPR2, INSYN1, NUDT12, TCF4, SLC3A1, KCTD12, ANPEP, RAB30, PAPPA, ARAF, TMEM38B, CPLANE1, CLDN7, EDN1, PROS1, EFHC2, IL6, KLF2, ERBB4, ELOVL2, SYT17, SC5D, SIX2, PPP1R3B, ITGA6, RNASEH2B, SLC7A5, KRTAP1-3, DCP2, ZNF585A, GNA13, ZNF709, MXD1, ZNF583, TMTC1, ISG20, HERC6, PSG3, COL13A1, SLC35G2, INPP5F, COL12A1, DHX35, PLAAT4, C2orf76, HECTD2, SLC7A11, DNAH5, CDK18, DMC1, DIRAS3, ACVR2A, JSRP1, ENPP2, APOL6, DMAC2L, ADTRP, SLC26A9, MBNL2, KLF4, CXCL2, CCN2, TNFAIP2, BNIP3, FOXG1, HIPK3, WASF3, SYNJ1, PLSCR1, MEGF6, MFAP5, MAP1LC3A, GMPR, APOOL, GGTLC1, ROR1, SLC6A13, WNT8B, RAP2B, DUSP10, PLPP3, IRF7, SLC39A9, IFI27, CASP4, USP18, INTS4, IFIH1, NF2, PDK1, OAS3, MYCL, INHBA, ZSCAN2, CFAP300, CD27, SLC1A3, ARHGEF7, DDX52, SERPINA1, TGM2, ICAM5, MERTK, HDAC2, MEX3B, PLEKHA2, C18orf54, ZNF117, MYO5B, KDM1B, GTPBP6, ALDH7A1, FYN, VGLL3, PNISR, STIMATE, PLEKHA7, TPD52, SDHAF4, MELTF, FOXK1, GAD1, HEMK2, PSTK, RBM33, VNN1, CCL5, LY75, HELZ2, ANKRD29, ERBB2, KCNE1, SLC35D1, OSR2, C3, CAVIN2, ARHGAP31, SCG2, NCS1, SHFL, RSAD2, CALB2, IKZF4, MDFIC, DHCR7, GDF5, SLC6A6, HENMT1, LRRC7, GOLGA8A, FOXN3, STRN, BST2, CD200, ERMP1, SCARF1, ATL3, SAMD9L, HOOK2, MVK, TLR4, SLC8A1, MAST4, ZNF26, ARX, CGNL1, KHSRP, IFNLR1, WWC1, SETMAR, CEP89, DRC11, TNFRSF9, TMEM107, FRY, NES, G0S2, MME, SYTL2, GPC2, QTMAN, COXFA4L3, PTPRH, CLU, ITGA4, PPP3CC, ELFN1, CTSO, NBEA, MITF, SLIT2, ZNF804A, CPEB4, VEPH1, ABAT, RARA, NOD2, ACTG2, TDRP, PCLO, SCIN, TSPAN13, SMDT1, DACT1, CRLS1, TRIM36, ACSL5, GSTO2, GLIPR2, BGN, LEPR, ALDH6A1, GALNT5, CDCP1, HHAT, LRRC41, ABTB3, NAA16, TFAP2C, ZDHHC20, STC1, COL6A1, CD55, AKR1C3, IFIT1, NTRK2, ITPKB, ANXA10, C7orf57, FAT3, BTRC, FGFBP3, RUFY2, SMARCD1, MGST1, ACSL1, PELO, CXCL6, LBH, COL15A1, FAR2, PBX1, CHST11, MCTP2, GLRB, LPAR1, BNC2, DST, KLHL29, CXCL3, FUCA1, TCP11L1, RPP30, ZBED2, TAGLN, CGN, IFITM2, RARB, NAMPT, ARMCX4, HACD2, ZC3H18, OGFRL1, SARDH, CYP39A1, AKR1C2, TRPC4, PLPP2, AGAP3, CLMP, DPP4, MAN1A2, NID2, CD40, VTI1A, RBL1, ELF3, NIT1, BROX, IFI44, THAP8, XAF1, FGF18, ENTPD6, ID4, MAML2, SNAP25, ECM2, IBA57, LOX, CMTM1, PGAP4, AP1M2, GNAL, ZNF215, SAXO1, RCSD1, RPL27A, SYN2, ARHGEF26, ZNF675, SQLE, ZEB1, LTAP1, CBX5, CCDC88C, SOX7, IFITM1, MIER3, OAS2, MX2, POLH, SKIC3, MAP2K2, PPM1A, DUSP4, PDE1C, PTPRG, SLC2A3, MANEAL, ELOVL6, ANKS6, SH2D3A, UROD, PDZK1, NR3C2, PNMA2, CALD1, REPS2, NEMP2, UQCC1, ADCY1, DOCK9, BIRC3, INO80D, TXK, RGS17, TP53I3, GLIPR1, ZFX, ITGB8, ITGB1, ADGRG2, VIPR1, GAREM2, TMEM17, PRRT1, GLS, ANKH, EGF, SMARCD3, PLEKHS1, FZD1, FOSL1, CLMN, NRG1, TNFSF10, MGLL, CXADR, ACOX3, DNER, ZBTB11, SGK1, PABIR1, FGFBP1, NDRG1, NKX3-1, SPAG4, KCNMA1, LAMB3, ENO2, IFIT3, DOCK1, GBP2, NAV3, GALNT14, ITGBL1, KIR3DL1, MX1, PI3, LANCL2, RHOBTB1, SH3GL3, FN1, TMEM38A, STK4, JPH3, BIN1, NR2F1, COL27A1, AVL9, COL1A1, TMTC4, GPD2, CFAP58, NPHP4, GPC4, RCBTB2, MRPL30, CLN8, CADM3, CXCL8, GALNT12, RANBP17, LRRC2, ZNF345, GCA, SH3BP5, BTBD9, KRT17, PBLD, STK32A, SUPT6H, ZNF18, TRAPPC13, PDE8B, CDKL2, AOX1, CYTH3, UPK1B, ABRAXAS1, CD7, NSUN4, LSS, MPP7, TAMM41, HK2, ZNF800, GPR39, ZBED1, DPYSL3, RIPK4, FAM13A, PAG1, LMO7, SLC16A14, CDH10, SENP6, PRUNE1, HLF, FER, ARSB, TNFAIP3, ZIC2, PLPP4, GPLD1, MAN1A1, CPA3, PRSS3, INSIG1, PTPRF, TBC1D20, DNAJC12, IFI6, WNT3, NEDD9, MEAK7, PIH1D2, SERPINB5, TXNIP, INO80C, BEX4, ZBTB3, PDE10A, RASEF, GTPBP1, SRGN, F3, SDSL, FEZ1, EGR3, RFLNB, CRH, IL1B, MMAB, LACC1, ODF2L, NOXO1, F2R, COL8A1, CCDC8, ELOVL5, BAG1, LOC730098, FBXO32, PTX3, TFPI2, EPB41L4B, GRIPAP1, SCAMP4, C6orf89, F2RL1, ALDH1A2, CLTCL1, TPGS1, P4HA1, NKX2-5, NRXN3, FHL1, CD24, GPR158, CMPK2, BMPER, LRRC34, IRAG1, SLC25A37, PTHLH, MLF1, UCP2, MTMR1, NFE2L3, CREBRF, SCD, EPDR1, CYP51A1, HLA-DPA1, ZNF41, SPRYD7, EVI2B, CDX4, ASXL2, HIC1, UCKL1, EDIL3, NEGR1, BTN2A2, CEL, TADA2A, CCDC3, NOVA1, MPPE1, PPM1F, HEATR5A, ATP11A, COX11, PTGIS, FGF5, RTKN, THNSL1, IDS, CFLAR, C5, SLC12A2, HOXB7, NIBAN1, NEO1, CASP1, DDX60, CFI, NUCKS1, FANCC, CYP2E1, SLC35A2, SLC2A10, SETD3, CXCL5, CCL20, FOXO1, LYPD6, REEP1, TGFBR3, PPFIA4, PARP14, MAP9, RCAN3, ADAMTS3, P3H2, ACY1, NFATC4, PTGER4, ADAM19, DDO, GATA6, FCF1, AMPD3, KRTAP10-12, CARD11, PYROXD2, AHR, ICAM1, DUSP9, LPCAT4, HES1, GSAP, UST, PIEZO2, STK17B, MAGEH1, ESYT2, FRMD4A, RHOJ, CCSAP, PCYT1A, SULT4A1, NHLRC3, GALNT1, NEDD4L, CAMK2D, HMGCS1, DHRS2, BTG3, BHLHE40, STING1, L3MBTL2, CDYL2, SLC25A27, KIFC2, VCAN, ABCA8, ING3, PSAT1, LY6G5C, NUP210, IGFBP5, PPP2R2B, NCAM1, FBN2, CEP128, HOOK3, FRAT1, TPBG, SLFN5, METTL3, ZYG11B, RARRES1, CLDN1, RIMKLB, ULK4, BCL2L13, SFRP1, CPE, TAB3, CADPS2, CD47, SENP8

Column: pone.0008960.s011.xls-LungSCC_signature_-_1-Gene_Symbol
Genes (1101): RGS3, PLOD2, LEPROT, CYP27A1, ALOX5AP, DAPK1, FCGRT, SIAH2, S100A7, MFAP4, LSM7, MCM5, MDH1, TGIF1, H2BC5, CDC6, RARA, UCK2, NTS, BMP7, ZEB2, TMSB4X, COL10A1, SELP, DMBT1, FGR, ATP5MJ, FAP, ALDH3B2, CTSK, POU2AF1, IL6, AHNAK2, FBL, RPS15A, FCER1G, H2BC15, IRAK1, BCL11A, PGK1, HPGD, SFXN3, MAP1LC3B, MTSS1, BCAM, PAK2, B4GALT2, CLDN10, GJB5, RRM1, PKIG, LTF, SFTPB, ADIRF, ADGRL2, LMNB2, IARS2, DOCK9, IFI30, ACP5, ITGA8, FXYD3, IFITM2, PCDH9, IGFBP2, CCNE2, PFN2, ABLIM3, NRGN, SNRK, PER1, CCN2, SLC35A1, VIM, DSP, COX7B, MCM6, ZBTB16, H2AX, HAT1, SDCBP, HBB, ODC1, GADD45B, ITGAV, BAX, H2AZ2, FHL1, AXL, GRK5, IL1R1, ANOS1, FCN1, XPOT, SDC4, MMP11, THBS2, CPA3, EMG1, TCP1, MMP1, APOC1, CA9, EMP2, CSE1L, SASH1, CH25H, ANGPT1, MSH2, LMNA, RHOB, OLR1, ARHGEF10, PSMD10, WFS1, TCFL5, GLS, JUNB, PSMC6, TGM2, CDKN3, LAMB3, ANXA2, MT1F, EGFR, RGS2, ENG, SGCE, COBL, EPHA4, CPVL, KLF5, FBLN5, CASP4, XPO1, FZD6, ATXN10, AURKB, MMP7, GNAQ, TRIM2, TIAL1, HMGB2, SYPL1, ABCC1, PTTG1, NUP153, ATP5MC3, NCKAP1L, SOX4, UNC13B, FAT2, HSD17B4, HRAS, BTG2, PTPRB, HDGF, PSMD14, PYCR1, CEACAM6, SIX1, MYH10, HPRT1, SMAD1, FGFR4, CAPN2, ZWINT, YWHAQ, GJA4, FOXF1, MTHFD1, KRT10, PKP3, SLC20A2, CCNB1, CSF3R, MAOB, ATF3, H2BC21, LAPTM5, ACE, GOT2, SPAST, MEOX2, TMEM158, GPD1L, PHLDA2, GPC3, NCAPD2, CD68, HLA-DRB4, HLA-E, ADCY9, H2BC13, LAMA4, METAP1, NCALD, ACAP2, PRPF40A, S100A11, SPTSSA, DPM1, LMOD1, ST3GAL5, GPX3, ABCC5, ADH1C, EFCAB14, BARD1, KIF14, CLEC3B, LYZ, CA12, NBL1, SLC25A1, PTGS2, TOMM20, NREP, KRT14, TAGLN, SLC7A1, ZYX, ARHGEF6, IL7R, IMP4, TSC22D3, FGFBP1, CD53, SLIT2, TRIM29, C1QB, CCL18, CAST, LRPAP1, CHI3L2, TSPAN4, S100P, LAMA2, HSP90AB1, CYB5A, PLA2G1B, SERBP1, PKP1, FSCN1, NDUFB5, NOTCH4, FKBP4, ARHGDIB, ILF2, TAL1, MALL, IL32, FMO2, SLC6A8, CCL2, NDN, MCM2, SRPK1, FLNA, GABRE, WSB1, NDRG1, DLC1, GNAI2, CTSH, H1-0, MSN, VSTM4, SNRPG, COL4A3, C7, MUC1, NPM3, CDH1, TTK, LCP1, MT2A, COL4A6, TNC, SLC7A7, PHYH, IRF6, DARS1, APLP2, SPP1, GGCT, HLA-DMA, GGH, AQP4, PTP4A2, SFN, DLX5, HES1, RAPGEF5, ECM2, GRN, GAPDH, KRT6A, PAK1, CD163, ANP32E, RHOA, AOC3, AQP3, ADRB2, IL33R, NFE2L2, IER2, CCNA2, ASAH1, STARD13, PNO1, AGER, GJA1, HEG1, TRIP13, COPB2, LILRA2, TYMS, SMAD7, HLA-DPB1, EEF1E1, EPAS1, DENND3, RBP1, CD74, STOM, SQLE, MNDA, MMP10, ETS2, CBX7, CFD, GLRX, TRAP1, RAMP3, SVEP1, PRPF19, LAPTM4B, LYPLA1, CRABP2, NMT1, ETV1, PGC, ATR, LMNB1, GSTP1, KCNK1, LAD1, GSR, RFTN1, SCNN1B, GYPC, CCL21, PRDX2, MAN2B2, SPAG6, ASNS, PODXL, F13A1, CCN5, MVP, DUSP6, SMC1A, MAGEA4, TMEM106C, LOXL1, MXRA5, SRGN, NUDT1, SEMA3B, SEC61G, ACTG2, UQCRH, COX5A, CD55, TMT1A, PLAU, PNN, MAPK6, LAMP3, CLIC5, TPGS2, CNN3, VRK1, PLP2, CASK, ATF5, HSPD1, TFDP2, CD37, BNIP3, CENPF, OAT, ALDH2, NCBP2, MGLL, ABCA8, SPTAN1, IGFBP6, CCND3, FOXC1, PSMA4, HEBP2, PIR, HSPE1, CALCRL, C2, TUBG1, DEPP1, PSMD11, CBX1, LGALS3, PCNA, LYPD3, MTUS1, MAOA, ITGA3, FCGR3B, GDF10, SLC1A5, POSTN, RASGRF1, CAD, RANBP1, CYP4B1, MRPS12, MT1B, STAT1, MT1A, FEN1, TIMP3, MACF1, TPBG, DSG2, PCDH17, B4GALT4, EVI2B, NPC2, TARS1, ADM, SLC7A5, CKAP4, LITAF, ICAM1, IGFBP4, SYNCRIP, SUB1, MAGEA12, UGT8, H1-10, DEK, JCHAIN, S100A10, CSTA, ARHGAP29, SERPINE2, PON3, RPS6KA2, MDFI, COL3A1, CRIM1, PITX1, G3BP1, AP1S2, UBE2S, NEDD4L, CD59, MTMR1, RPS7, ENPP2, S100A2, SFTPC, FBLN1, PPP1R2, LILRB3, FMO3, SNRPB, SRD5A1, CD69, SNRPE, CDH5, LMO3, LCN2, KRT5, ZC3H15, RANGAP1, ZFP36, FGL2, PTGIS, NDC80, KCNK3, ENO1, KIF2C, TNS2, RECK, RAD21, CD63, ZNF217, MAFF, H2AZ1, DSG3, ANPEP, TGFBR2, DDR1, KRT16, CST6, ITGAX, ABI1, HHLA1, RNASE4, UQCRFS1, NEDD9, SLPI, FERMT2, CCT3, LRRC32, SOX9, EIF2B5, CFH, PRPS2, UBXN7, C1QBP, BIK, FRY, RGS5, GPC1, MTA1, SERPINB6, SMARCD3, PPP1R15A, HLA-DQB1, KANK3, MEST, NCF4, EPHB3, RAPGEF2, CLU, MSR1, DOCK4, PCLAF, PARD3, ARRB2, AGO2, ALDH4A1, KRT15, PYGL, BOLA2, LTA4H, TSC22D1, DDX39A, DUSP3, ITGB2, ATP2A2, PFKP, KCTD12, PGAM1, DPYSL2, RIF1, NDUFS6, LDLR, ADD1, KRT13, ITGA1, SPRR1B, GATA2, FYN, CLIC4, FGG, TK1, SLA, PDCD6, AQP1, CD81, ETFA, SRSF9, UPK1B, TNNC1, EZR, GNAI1, CACNA2D2, SDC1, R3HDM1, SFTPD, PAPSS2, HSPB6, DPYD, CYP2A6, CCNF, ATP1B3, TFRC, NUP205, PTPRF, VEGFD, PTGES3, COL13A1, UBA7, PLPP3, SLCO2B1, DSC2, SLC1A4, CTSL, TCF21, IFI16, ATP11B, STEAP1, AMOTL2, PI3, HYAL1, SYNM, GMPS, SNRPF, SLC16A1, ADGRF5, PRDX4, CD44, RCN2, EFEMP1, PTGDS, APOBEC3B, CTSO, MCM4, SLC25A5, RARRES2, NOTCH3, IGFBP5, MAP4, DHCR24, NR4A1, MLLT11, DST, MFN1, SERPINB5, CEBPD, PPBP, TMPRSS2, NTRK2, CYCS, CAV2, TDG, GMFG, JAG1, NME2, SOSTDC1, RPGR, HBEGF, HLA-F, LMO2, PRKCI, TACC1, TMED10, SH3BP5, COL7A1, PMP22, PTX3, ITPR1, BOP1, KDR, TBL1X, ZCCHC24, TP63, CYC1, RHOBTB2, PDLIM3, CXADR, PCCB, MT1E, SLC2A3, MYL9, ME1, MMP9, CAVIN1, HSPB1, EIF4G1, G0S2, TPI1, CD93, PNPLA6, PMAIP1, CALU, CD24, PRKDC, KLF6, ICAM2, DPT, CA4, TXN, DAB2, FOLR2, IDH2, FILIP1L, HLA-DRA, NFIB, SLC1A1, KLF10, PKM, SORD, GALNT3, EIF3M, RNPS1, VBP1, PRAME, ACKR1, IGF1R, YY1, CAV1, PRKCZ, ADAMTSL3, CCT2, FGFR3, SULT1A1, ADH1A, CCDC69, NR4A3, SNRPD2, TEK, DVL3, WNT5A, KLF9, ABCA3, LTBP4, ENTREP1, SSBP1, TWF1, RNASE1, CLCA2, CX3CL1, S100A4, EPCAM, CBR1, FBP1, MRPL3, NR2F1, SLC39A6, RBPMS, ABCB6, TNFRSF1B, AKR1B10, CD52, ITM2A, PDZD2, PGAP1, STXBP1, FSTL3, CDKN2A, ZNF146, BICD2, FTH1, PAICS, COX5B, ANG, UBE2E3, SMG7, PECAM1, TIE1, LMO7, SELENBP1, EYA2, DUSP8, ACTL6A, COL5A2, ATP8A1, WWTR1, NCF2, CTSE, LAMB2, GSAP, UCHL1, MAZ, SMAD6, ALOX5, TMF1, CLDN18, MARCO, CX3CR1, PROS1, MAGEA1, COX7A1, VIPR1, ZBTB20, AHCYL2, AOX1, SOD3, PSMA2, FAM107A, SMARCA4, ILF3, CD302, POLE3, ACSL1, ILK, CD151, SPRR2D, CPM, BAZ1A, SERPING1, ACAA2, TSPAN8, SYNE1, LSR, MMP12, SLC16A4, STX12, KIF11, TUBA1A, ZFP36L2, BUB3, FABP4, COL1A1, TLK1, SCGB1A1, BASP1, CCR1, CCN1, MCM7, MARCKSL1, IFNGR1, IARS1, EDNRA, TNFRSF25, ITGB4, NQO1, PARP1, GPNMB, JUN, BDH1, CTSG, CCT5, PTS, DRG1, RCAN2, COL11A1, CTSD, ADARB1, TSPAN5, HMGA1, FOS, SPRR1A, MCL1, GALNT1, NOP56, HDAC2, MAGED1, IL4R, ALDH3B1, CXCL3, EFS, CDKN1C, HYAL2, JUP, LDB2, WASF1, RFC4, MSH6, UNG, MTCL1, GPD2, CD34, ADH7, SOX2, CASP6, PSMD2, FCN3, GCLC, MAPRE2, ADGRG1, WIF1, CDK4, MAPK13, ACVRL1, TFPI, YWHAZ, PTHLH, CLSTN1, NKX2-1, VAMP2, EZH2, TMEM243, CKS2, NPR1, WEE1, RRAS, ADGRG6, RASSF2, VWF, AHNAK, RGL1, MDK, ERG, ALOX15B, CTSZ, CNN1, SLC6A4, FOXA2, PABPC1, TYROBP, QSOX1, NCKAP1, NHERF1, PTPRC, SERPINB3, VCAN, PGD, FCGR3A, CAT, RAMP2, CALR, SPTBN1, UMPS, TMEM47, DUSP1, CHAF1A, CRIP2, ALPL, PLAAT4, CFI, SPI1, CLNS1A, EIF5, CLDN5, SLCO2A1, AHCY, FEZ1, CSRP1, LIMCH1, FXR1, HSD17B6, VAT1, TOMM70, SULF1, LY6D, FOXA1, UBE2L3, COL4A2, NFKBIA, PURA, IGFBP7, MTHFD2, PSMA3, KHDC4, ITGA6, PDCD10, SERPINA1, MSLN, LSP1, GNG11, TBX2, MYBL2, RBP4, HLA-DQA1, PDAP1, TOPBP1, CSF2RB, ALDH3A1, CCNB2, GINS1, FOLR1, SPOCK2, SYNPO, DUSP11, GPRC5A, BUB1B, RPA1, SMC4, CFLAR, H4C3, AP2M1, PSPH, TLE5, CHRDL1, NNMT, COL17A1, PAWR, MS4A2, TOP2A, PTPRZ1, FHL2, TACSTD2, RIT1, CADM1, SPINT2, KRT17, P2RY14, PLAAT3, MYRF, PLXND1, MYH11, POLR2H, F3, PTDSS1, URI1, VDAC2, TOMM34, CEL, STRAP, MKI67, PARM1, ADNP, FOXM1, SLC39A8, TGFBR3, PTPRM, JCAD, TXNRD1, ACKR3, RRAD, CITED2, GPX2, IL6ST, HDAC1, UBA2, LPCAT1, AZIN1, NMU, AGTR1, STAC, SELENOP, HSP90AA1, GALC, CKS1B, HTATIP2, EDNRB, DLG5, CBS, HLTF, BMP2, HLA-DMB, PPARG, AKR1C3, QKI, PPP1R12B, H3C4, PIP5K1B, DNAJC9, UBE2C, NR4A2, TXNIP, CXCL12, REEP5, EMP1, KRT7, VSIG4, THEMIS2, LDHA, TLN1, C4BPA, IGFBP3, HLA-DPA1, IGF2BP3, PDE4B, CYP4F11, ANXA3, PLCH2, MYLK, ID1, FCGR2A, GPM6A, COL4A5, SHMT2, JUND, STOML2, FOSB, SSRP1, AIF1, IGSF3, CEBPB, DES, H1-2, TFAP2A, ADH1B, ACTB, TPX2, EMP3, NUP155, SLC11A1, CEBPG, CCDC6, ARHGEF4, WDR43, CXCL2, SPARCL1, THBD, PGM1, LPL, PLIN2, VAMP5, ALDOA, HSPA4L, FN1, SRI, MRPL12, SCEL, CDK16, MARCKS, LAMC2, COL1A2, RAN, ATP13A3, HOPX, NEBL, ATP11A

Column: pone.0008960.s011.xls-Lung_SCC_signature_-_2-Gene_Symbol
Genes (794): ITGA1, CASP3, CRYM, LDB2, DPYSL2, ITLN1, FOXD1, LILRB3, P3H4, ITGA8, SPP1, TFAP2C, CYP27A1, MS4A4A, SNRPD1, UBE2V2, CCT4, CHI3L2, SLIT1, SERPINB2, PRELP, CAPN9, FABP4, AURKA, RCAN2, SLC17A2, ASAH1, TROAP, HYAL1, CD37, SNCG, LRRC17, LUM, ABCC5, MPO, DMRT2, PRAME, PDE4D, CABP5, GPA33, SRSF4, KRT19, UGT2B4, ITPR3, MGP, MRPL42, SEC24C, CYSTM1, CYP1B1, CFHR1, AIF1, LTBP2, KCNK3, SFTPB, HNF1B, C1QB, CENPE, THY1, ALPL, JUND, ZIC2, NHP2, NRIP3, STC2, TLE2, DKC1, PSMD2, L1CAM, OAZ1, FOLR2, NFKBIA, ATP11A, AGT, JAM2, KRT5, PAICS, RARA, CCN2, RAD51, TRPV2, HLA-DPB1, GATA6, GCA, IGFBP3, FJX1, NIPAL3, WDR5, ADGRL4, NFKBIZ, LILRA2, CST3, NECTIN1, IGL, ANXA13, NUTF2, COL11A1, VIPR1, EPHB3, POLE, RRP1B, WWP1, TNXB, TENM2, SERPINB3, TRPC7, NHERF2, S100A2, CDKN1C, PTPRE, COL5A2, RPS18, CD68, MFNG, PFKFB2, ARRB1, DDX11, COL7A1, LANCL1, APOC1, SERPINA6, VWF, BIRC5, JUNB, TOPBP1, PCLAF, IL33R, DSP, F8, JUN, NR4A1, MCM5, POLR2D, CKS2, CDC20, TP63, DAB2, FPR1, GJA4, MMP10, C2, RFX2, SQOR, HMGA1, CCL4, ATP6V0A4, MRPL15, KCNJ11, RFC4, BMAL2, PTTG1, CAPN3, HEYL, GCHFR, ABCF1, STEAP1, CD53, BRCA2, GRK5, ITIH2, PLOD1, PCDH20, MSLN, SCEL, CCL3, CADM1, TNFSF12, CD36, SHOX2, MRPL36, MARCO, MS4A6A, PYGM, FYCO1, NUP155, BMP2, PBK, GJB5, KRT13, SOD3, YKT6, SLAMF8, PLA1A, TMPRSS2, PTPRO, CDK6, FHL1, SLC2A1, NIFK, SH3BP5, MCM6, TNNI2, PPP2R2C, DDX28, AREG, IL1RN, MYO6, RGS1, CDH24, CTSH, SLPI, CD4, STBD1, BEX1, IGF2BP3, PTGIS, ITGAM, CTSE, MRPS12, H4C3, SFTPA1, DNM1L, CNOT3, SLC11A1, PTGES, REG4, APOD, SNAI2, NKX2-1, UBE2T, AGR2, FABP1, SCNN1A, CA6, CYTIP, LOXL2, HOXB7, NGF, GABARAP, AQP1, SLC34A2, PCSK2, BUB1B, MEN1, WASF1, LYVE1, MAD2L1, WIF1, NME1, C4BPA, FNTA, TXN, DONSON, AQP4, BCL2A1, GALNT2, POLD2, PLXNB3, CCT5, TTR, MCM2, CDH17, DEPP1, SERPINA4, CYP26A1, GTF3C3, HLA-DRB5, FCGR2A, F13A1, TUBG1, SPIDR, OTX2, ABCA6, FGR, HERC2, FPR2, ELP5, FCGRT, PRIM1, FABP3, CD34, ADAM12, RPS6KA2, FUCA1, DKK1, ITGA2, APOB, FBP1, CPA4, CHAF1B, SLC2A2, KIF11, PPP3CB, LAMA2, PCDH7, FGL2, ATP5MF, HR, CXCL16, CHAF1A, ALDH3B1, SMARCB1, SLC2A5, NPY1R, MBIP, ATF3, SFTPD, ALB, FPGS, TNPO1, FCGR3B, VSIG4, DOK2, EDN3, TLR2, NRGN, WFDC2, IDS, P2RY14, FASN, TNFSF13B, MS4A7, HPGD, CYP2A7, IFIT5, KIF3C, KIT, KIFC1, CITED2, EIF2B3, AMY2A, CCL14, COL17A1, MALL, HLA-DPA1, TSNAX, DST, TWF1, CDC25C, UMPS, FMO5, CAV2, FGF7, LRP8, GNLY, VRK1, CSE1L, NQO1, HLA-DQB1, CNR1, CALCRL, UBQLN4, PTPN21, FCGR2B, HLA-DRB1, CARHSP1, CAPG, SLIT3, TBXAS1, HLA-DQA1, EGLN3, SLC4A4, C7, CD163, MAOB, STMN1, FST, LAPTM5, TREM1, FOLR1, PLA2G7, GDA, SFTPC, SPINK5, MAOA, RANGAP1, KPNA2, PLXNC1, STAM2, PRSS8, HLA-DMA, GUCY2C, NNMT, ICAM4, CXCL2, P2RY13, ECEL1, RRM1, CRTAC1, CSF2RB, CEACAM6, PSG3, TPX2, FXYD1, ME3, AOC3, ST3GAL5, SERPINA7, TGFBR2, LDLR, ALOX15B, ITGB2, LY6K, XRCC3, GEM, HSPA4L, SULT2A1, PTPRN, A2M, TACC3, STXBP6, ADA, SERPING1, MFAP4, CAV1, CCN1, IRF8, TMEM158, RNASE6, COPA, ETFB, MAN1A1, LCP1, DTYMK, SLC31A2, HBA2, SLC44A4, SLCO2B1, FOXJ1, FAXDC2, PAPSS2, MMP7, GPM6A, ENTPD7, EVI2B, CD55, FAT2, ZNF146, LILRA4, MME, KRT17, RAD23B, MAPK13, RAB31, MGLL, PLOD2, AQP9, CD69, PLP1, TSKU, CDK5R1, PROS1, NME2, LILRB2, CCNA2, KIF23, GPX2, ETV4, IL13RA2, CDKN3, ORC1, TRPA1, TEK, RRAD, TCF7, FBN2, KRT6B, COL3A1, NRP2, TGM2, CDCA7, CCDC68, OPTN, ALOX5, IFI30, HLA-C, AQP3, SLC7A7, TNPO2, EFEMP1, GGH, RHBG, GTSE1, PPP1R14C, PON3, PIPOX, LEF1, ARIH1, IFITM2, UNG, NOP56, CYC1, TF, CD8B, MYO9B, FCER1G, ELOA, TOP2A, AP1S1, VPS72, FRZB, CD101, HCK, HOOK2, DPYSL4, CHST1, ATAD2, CD86, FLRT3, NUF2, ZMYM3, COXFA4L3, MEGF9, SLC1A4, PAH, MGAT3, HTR3A, ABCA3, PLAAT4, STAG3, CSF3R, ATP6V1B1, CLC, HBG2, NDE1, ACSL1, COLEC12, AHCY, BUB1, LPL, LTBP4, CTSD, ADIRF, MC1R, PIK3CA, SERPINA1, PRKAB2, CD300C, ARID3A, GJA5, EGR1, CHEK1, NEFL, FHIT, PECAM1, TSC22D3, KLF6, ACTL6A, CLDN5, S100A12, CLIC2, CPM, PSMD11, SAMSN1, MNDA, CLEC3B, PFKP, PFN2, MCM3, HYAL2, ANOS1, BMP4, RAD23A, CYBB, SF3B3, HBEGF, DLK1, CISH, BBX, TYROBP, HBE1, MAP3K8, ELN, PLCG1, SPOCK1, DCT, EDNRA, SAT1, ZC3HC1, LHX2, OLR1, KCNJ15, AKAP13, NAAA, RCC1, NCOR1, UGT2B7, LMO7, SERPINA5, CCL23, NDC80, PLK1, NUDT1, PTGS2, SLC16A1, ZWINT, MRC1, TK1, LAMC1, GSTM5, TNK2, TIE1, CKAP2, TSN, CACNA2D2, TNFSF13, GPX3, SCP2, MYOG, PPARG, KMO, CMKLR2, KCNMB1, AADAC, TRAPPC1, FMO3, HMMR, FETUB, RANBP1, PAX6, NPC2, DPT, MAP1B, TLE4, NTN4, ADRB2, NOTCH4, IL2RB, COL21A1, NR2F6, FOLR3, TRIP13, CX3CL1, CASP8AP2, KIF22, JCAD, FGG, MMRN1, CYP51A1, ANK2, DSC3, CA9, GATA2, CCL18, MMP3, FEN1, PAPPA, MSMB, MAFF, HSD17B6, PBX1, INHBB, SLCO2A1, RNASE1, AFP, FOXM1, EPAS1, DLX4, GJC1, TIMP2, MLLT11, PCNA, LIPA, E2F1, RGS5, MTCL1, ALDH18A1, PKMYT1, CDC45, SLC15A2, CHIT1, CYP4B1, MT1H, KLF4, GART, SERBP1, C1QA, ENTR1, HMGB2, EPS15, MCAM, CCNE1, MAPK10, ERCC4, DNAI1, CD40, CENPF, TNC, CNTNAP2, DKK2, CCL13, FTCD, TMPO, B2M, UNC13B, SCGB1A1, CGN, SLC7A5, GREM1, MAML3, PGF, CAMP, CDH5, DLX5, SDCBP, EPHB2, ZMYND8, THEMIS2, SH3BGRL3, GMPS, SRCAP, SFTPA2, MTHFD2, SIX2, MPDU1, MS4A14, VPS45, SEPTIN4, PTHLH, BMP7, IL7R, ECM2, HELLS, UBE2D3, CRIP1, UBE2C, CDC6, SHMT2, TRIM28, ITGB1, ASNS, CAVIN2, PHGDH, SACS, GNL2, HPD, NEK2, NUSAP1, FGFBP1, SORBS1, DPP4, PTPRM, THBD, TRIM9, IL6, FLAD1, PLAU, GSTA3, SRR, GP2, RAMP2, ZKSCAN1, ID4, LMO2, CTSS, FOS, AGER, TYMS, IL10RA, CELF2, ITGAL, AMD1, NUDT21, ACVRL1, MUC1, VSNL1, GPRC5A, FKBP1A, C3AR1, TNFAIP3, EIF4A2, BDH1, MYBL2, TREM2, SNX25, MAGOH, ITGAX, RRM2, MSC, TNFSF10, PNRC1, NHERF1, CYB5A, AK1, TOMM70, EMP2, GZMA, PIGA, STX11, GCSH, GRP, TXNIP, DAPK1, CNTN6, CDC7, DUSP6, ADH1B, SUSD2, MYO5B, MUC5AC, SIRT2, RHOB, EDNRB, MUC13, PDK4
